Paper: PMC11885470
Source: Rummagene, which extracts columns of genes from supplementary tables. Genes are given as human symbols even where the study used another organism, and not in the table's order.

Column: 41598_2024_Article_82992.nxml-Table_2-Protein_s_name
Genes (9): CCL2 CRP GFAP IL10 IL1RN IL6 NEFL S100B TNF
